Paper: PMC8445447
Gene lists read by software from the paper's tables and supplementary files (Rummagene). Names were converted to human gene symbols, whatever the organism studied; row order is not kept.

Column: ppat.1009804.s017.xlsx-MAIT_Flu-Differentially_expressed_genes_in_MAIT_cells_for_ECMO_vs_non-ECMO_influenza_ICU_patients
Caption: in any cell population and instead broad pro- and anti-inflammatory processes were simultaneously observed (**S6 Table**)  Differentially expressed genes per cell type by disease severity.(XLSX)  Click here for additional data file
Genes (1758): ABCB1, ABCF1, ABI1, ABLIM1, ABRACL, ACAA2, ACADVL, ACAP1, ACBD6, ACIN1, ACSS1, ACTB, ACTG1, ACTL6A, ACTN4, ACTR2, ACTR3, ADAM10, ADAM8, ADAR, ADCY7, ADD1, ADD3, ADK, ADNP, ADSS2, AFF4, AFTPH, AGO3, AHNAK, AIFM1, AKAP13, AKAP17A, AKAP8, AKAP8L, AKAP9, AKIRIN1, AKNA, AKT2, ALDOA, ALOX5AP, AMFR, ANAPC11, ANAPC16, ANAPC5, ANKRD11, ANKRD12, ANKRD13D, ANKRD17, ANKRD28, ANKRD36, ANKRD36C, ANKRD44, ANP32A, ANP32B, ANP32E, ANXA1, ANXA2, ANXA6, ANXA7, AP2B1, AP2M1, AP3B1, AP3D1, APBB1IP, APC, APEX1, APH1A, APLP2, APMAP, APOBEC3C, APOBEC3G, APOL3, APOL6, APRT, AQP3, ARAP2, ARB2A, ARF1, ARF6, ARFGAP2, ARFGAP3, ARGLU1, ARHGAP10, ARHGAP15, ARHGAP25, ARHGAP30, ARHGAP45, ARHGAP9, ARHGDIA, ARHGDIB, ARHGEF1, ARHGEF18, ARID1A, ARID1B, ARID4A, ARID4B, ARIH1, ARL4C, ARL6IP5, ARL8B, ARLN, ARPC1B, ARPC2, ARPC3, ARPC4, ARPC5, ARPC5L, ARRB2, ARRDC2, ARRDC3, ASNSD1, ASXL1, ASXL2, ATAD1, ATF2, ATF4, ATIC, ATL3, ATM, ATMIN, ATRX, ATXN1, ATXN7L3B, B2M, B4GALT1, BAG6, BAZ1A, BAZ1B, BAZ2A, BAZ2B, BBX, BCCIP, BCL11B, BCL2, BCLAF1, BDH1, BDP1, BHLHE40, BIN1, BIN2, BIRC2, BIRC3, BIRC6, BLOC1S2, BLOC1S6, BLTP1, BLTP2, BMAL1, BMS1, BNIP2, BOD1L1, BPNT2, BPTF, BRD10, BRD2, BRD3, BRD4, BRD7, BRK1, BRWD1, BST2, BTF3, BTG1, BTG2, BTN3A1, BTN3A2, BTN3A3, BZW1, C11orf58, C12orf57, C1QBP, C6orf62, C9orf78, CAB39, CACYBP, CALM1, CALM2, CALM3, CALR, CAMK2D, CAMK2G, CAMK4, CANX, CAP1, CAPN2, CAPNS1, CAPZA1, CAPZB, CARD11, CARD8, CARNMT1, CASD1, CASP8AP2, CAST, CBX3, CCAR1, CCDC107, CCDC186, CCDC47, CCDC66, CCDC69, CCDC88B, CCDC88C, CCL5, CCM2, CCND2, CCND3, CCNDBP1, CCNG1, CCNI, CCNL1, CCNL2, CCR5, CCSER2, CCT2, CCT3, CCT4, CCT5, CCT6A, CCT7, CCT8, CD164, CD2, CD247, CD28, CD2BP2, CD37, CD3D, CD3E, CD3G, CD44, CD46, CD47, CD48, CD53, CD55, CD6, CD69, CD74, CD81, CD96, CD99, CDC14A, CDC16, CDC25B, CDC27, CDC37, CDC40, CDC42, CDC42EP3, CDC42SE1, CDC42SE2, CDC50A, CDC5L, CDK12, CDK13, CDK5RAP2, CDK6, CDK9, CDKN1B, CDV3, CELF1, CELF2, CEMIP2, CENPC, CEP350, CEP85L, CERK, CERT1, CFL1, CFLAR, CHCHD2, CHCHD7, CHD1, CHD2, CHD3, CHD4, CHD6, CHD9, CHMP1A, CHMP1B, CHMP2A, CHMP3, CHMP4B, CHTOP, CHURC1, CIAO1, CIAO2B, CIRBP, CIRSR, CLEC2B, CLEC2D, CLIC1, CLINT1, CLIP1, CLK1, CLPX, CLSTN1, CMPK1, CMTM6, CNBP, CNDP2, CNN2, CNOT1, CNOT2, CNOT6L, CNTRL, COMMD6, COPA, COPS2, COPS9, COPZ1, CORO1A, COTL1, COX4I1, COX5B, COX6C, COX7A2, COX7C, CPNE1, CPSF2, CRBN, CREBBP, CREBRF, CRELD2, CREM, CSDE1, CSK, CSNK1A1, CSNK1G2, CSNK1G3, CSNK2A1, CSRNP1, CST7, CTBP1, CTCF, CTR9, CTSA, CTSB, CTSC, CTSD, CTSS, CUL1, CUL3, CUL4B, CUL5, CUTA, CWC25, CWF19L2, CXCR4, CYBA, CYFIP2, CYLD, CYRIB, CYTH1, CYTIP, DAD1, DARS1, DAXX, DAZAP1, DAZAP2, DBI, DBNL, DCAF11, DCAF5, DCAF7, DCP2, DCTN1, DDB1, DDHD2, DDI2, DDIT4, DDX1, DDX10, DDX17, DDX18, DDX21, DDX23, DDX24, DDX27, DDX39A, DDX39B, DDX3X, DDX42, DDX46, DDX5, DDX50, DDX56, DDX6, DDX60, DDX60L, DEF6, DEK, DENND2D, DENR, DERL1, DGKD, DGKZ, DHRS7, DHX36, DHX9, DIAPH1, DIP2A, DMAP1, DNAJA1, DNAJB1, DNAJC10, DNAJC21, DNAJC3, DNAJC9, DNTTIP2, DOCK10, DOCK11, DOCK2, DOCK8, DOCK9, DPM3, DPP4, DPP7, DPP8, DR1, DTX3L, DUSP1, DUSP2, DUT, DYNC1H1, DYNC2I1, DYNLL2, DYNLRB1, DYRK1A, DYRK2, EBNA1BP2, ECE1, ECH1, ECHDC2, ECPAS, EEF1A1, EEF1B2, EEF1D, EEF2, EFCAB14, EGLN2, EHD1, EHMT1, EID1, EIF1, EIF1AX, EIF2A, EIF2AK1, EIF2AK2, EIF2S1, EIF2S3, EIF3A, EIF3B, EIF3D, EIF3E, EIF3F, EIF3G, EIF3H, EIF3K, EIF3L, EIF3M, EIF4A2, EIF4A3, EIF4B, EIF4EBP2, EIF4G1, EIF4G2, EIF4H, EIF5, EIF5A, EIF5B, ELF1, ELK3, ELK4, ELOB, ELOVL5, ELP2, EMB, EMC4, EML4, ENO1, ENSA, EP400, EPB41, EPC1, EPC2, EPRS1, EPS15, EPSTI1, ERAP2, ERBIN, ERGIC1, ERGIC2, ERH, ERICH1, ERLEC1, ERN1, ERO1A, ERP29, ESD, ESYT1, ESYT2, ETS1, ETV3, EVL, EWSR1, EXOC3, EZR, FAM107B, FAM111A, FAM50A, FAM53B, FAU, FBL, FBXL5, FBXO9, FBXW5, FBXW7, FCMR, FDPS, FERMT3, FGD3, FIP1L1, FKBP11, FKBP2, FKBP5, FLI1, FLNA, FLOT1, FLOT2, FMNL1, FMR1, FNBP1, FNBP4, FNTA, FOS, FOSB, FOXN3, FOXP1, FRMD8, FRYL, FTH1, FTL, FTSJ3, FUBP1, FUS, FXR1, FYB1, FYN, G3BP1, G3BP2, GABARAPL2, GADD45B, GALNT2, GAPDH, GATA3, GATAD2A, GBP2, GBP4, GBP5, GCC2, GDI2, GFM1, GGNBP2, GGPS1, GHITM, GIGYF2, GIMAP1, GIMAP2, GIMAP4, GIMAP5, GIMAP7, GIT2, GLCCI1, GLG1, GLIPR1, GLRX, GLRX5, GLS, GLUD1, GLUL, GMFG, GNA13, GNAI2, GNAS, GNB1, GNB2, GNG2, GNL3L, GOLGA3, GOLGA4, GOLGA7, GOLGA8A, GOLGB1, GOSR2, GPBP1, GPBP1L1, GPCPD1, GPI, GPR171, GPRIN3, GPX1, GRB2, GRK6, GRSF1, GSDMD, GSTK1, GSTO1, GTF2F1, GTF3A, GTF3C1, GTF3C3, GTF3C6, GTPBP4, GTPBP6, GUK1, GZMA, GZMK, H1-3, H2AZ1, H2AZ2, H3-3B, HADHA, HARS1, HBP1, HCLS1, HDAC1, HDAC3, HDGF, HDLBP, HEATR1, HECA, HECTD1, HELZ, HERC1, HEXIM1, HINT1, HIPK3, HLA-A, HLA-B, HLA-C, HLA-DPB1, HLA-DRB1, HLA-E, HLA-F, HMGB1, HMGB2, HMGCS1, HMGN1, HMGN3, HNRNPA0, HNRNPA1, HNRNPA2B1, HNRNPA3, HNRNPAB, HNRNPC, HNRNPD, HNRNPDL, HNRNPF, HNRNPH1, HNRNPH3, HNRNPK, HNRNPL, HNRNPM, HNRNPR, HNRNPU, HNRNPUL1, HOPX, HP1BP3, HPCAL1, HSD17B10, HSD17B11, HSDL2, HSP90AA1, HSP90AB1, HSP90B1, HSPA14, HSPA4, HSPA5, HSPA8, HSPA9, HSPD1, HUWE1, HYCC2, IARS1, IARS2, ICAM3, ICE1, ID2, IDI1, IER2, IER5, IFI16, IFIH1, IFNAR2, IFNGR1, IGBP1, IGF2R, IK, IKZF1, IKZF2, IL10RA, IL16, IL17RA, IL18R1, IL27RA, IL2RB, IL2RG, IL32, IL7R, ILF3, ILRUN, IMMT, INO80, INO80D, INPP4A, INPP5D, INTS10, INTS6, IPCEF1, IQGAP1, IQGAP2, IRAK1, IREB2, IRF1, IRF2BP2, IRF3, ISCU, ISG15, ISG20, IST1, ITCH, ITGA4, ITGAL, ITGB2, ITGB7, ITK, ITM2A, ITM2B, ITPR2, ITPR3, ITSN2, IVNS1ABP, JADE1, JAK1, JAML, JMJD1C, JMJD8, JTB, JUN, JUNB, JUND, KAT2B, KAT6B, KBTBD2, KCTD20, KDM1A, KDM2A, KDM4A, KDM5A, KDM5C, KHDRBS1, KHNYN, KHSRP, KIF16B, KIF21B, KIF2A, KIF5B, KLF12, KLF13, KLF2, KLF3, KLF6, KLF9, KLHL24, KLHL36, KLHL6, KLRB1, KLRG1, KMT2A, KMT2C, KMT2E, KPNA4, KPNB1, KRI1, KTI12, KTN1, LAMP1, LAPTM5, LARP1, LARS1, LASP1, LBH, LBR, LCK, LCP1, LCP2, LDHA, LDHB, LEPROTL1, LGALS8, LIMS1, LITAF, LMAN1, LNPEP, LPCAT1, LPGAT1, LPIN1, LPIN2, LRP10, LRPPRC, LRRFIP1, LSG1, LSM14A, LSM4, LSM6, LSM7, LTAP1, LTB, LTV1, LUC7L, LUC7L3, LUZP1, LY9, LYST, LYZ, MACF1, MACROH2A1, MAF1, MAGT1, MAN1A2, MAN2A2, MAP1LC3B, MAP3K1, MAP3K5, MAP4K1, MAP7D1, MAP9, MAPK1, MAPK9, MAPKAPK2, MARCHF6, MARCHF7, MARK3, MAT2A, MATR3, MAX, MBD1, MBD4, MBNL1, MBNL2, MBP, MCL1, MCM3AP, MDFIC, MDH2, MDM4, ME2, MECP2, MED1, MED13, MED13L, MED4, METAP2, METTL9, MGA, MGAT1, MGAT4A, MIA3, MICOS13, MICU2, MID1IP1, MIER1, MIGA2, MIS18BP1, MKLN1, MKNK1, MKNK2, MKRN1, MLLT10, MLLT6, MMP24OS, MOB1A, MON1B, MORF4L1, MPHOSPH8, MPRIP, MRFAP1, MRFAP1L1, MRPL20, MRPL51, MRPS30, MRPS35, MRPS6, MSI2, MSL1, MSN, MVP, MX1, MXD4, MYBL1, MYCBP2, MYH9, MYL12A, MYL12B, MYL6, MYLIP, MYO1F, MYO1G, MYO5A, MYO9B, N4BP1, N4BP2L2, NAA50, NACA, NAP1L1, NARS1, NASP, NBR1, NCK2, NCOA4, NCOR1, NCOR2, NCR3, NDRG1, NDUFA1, NDUFA13, NDUFA2, NDUFB10, NDUFB2, NDUFB5, NDUFS6, NDUFS7, NDUFV1, NEDD8, NEK7, NEK9, NELFCD, NEMF, NFATC3, NFE2L2, NFKBIA, NFKBIZ, NHERF1, NHP2, NIBAN1, NIN, NIPBL, NKTR, NLRC5, NLRP1, NME1, NMT2, NOLC1, NONO, NOP53, NOP56, NOP58, NPM1, NR1D2, NR4A2, NRAS, NRDC, NRIP1, NSA2, NSD1, NSD3, NSG1, NSMCE4A, NSRP1, NT5DC1, NUCB1, NUCKS1, NUCLEOLIN, NUDC, NUFIP2, NUMA1, NUMB, NUP160, NUP210, NUP98, OAZ1, OCIAD1, ODC1, ODF2L, OFD1, OGA, OGFRL1, OGT, OPTN, ORAI2, ORMDL1, ORMDL3, OS9, OSBPL3, OSBPL8, OST4, OSTF1, OTUD5, OXA1L, OXCT1, OXNAD1, OXSR1, P4HB, PA2G4, PABPC1, PABPC4, PAFAH1B1, PAFAH1B2, PAG1, PAIP2, PAK2, PAPOLA, PARK7, PARP1, PARP14, PARP4, PARP8, PARP9, PAXBP1, PBRM1, PBXIP1, PCBP1, PCBP2, PCF11, PCGF5, PCM1, PCNP, PCSK7, PCYT1A, PDAP1, PDCD4, PDCD5, PDE3B, PDE4B, PDE4D, PDE4DIP, PDHA1, PDIA3, PDIA6, PDXK, PEBP1, PFDN5, PFKP, PFN1, PGGHG, PGK1, PGP, PHACTR2, PHF1, PHF10, PHF11, PHF14, PHF20, PHF21A, PHF3, PHIP, PHPT1, PHTF2, PICALM, PIH1D1, PIK3AP1, PIK3CD, PIK3IP1, PIK3R1, PIM1, PIP4K2A, PITPNC1, PJA2, PKM, PKN2, PLAC8, PLCB2, PLEC, PLEK, PLEKHA2, PLEKHB2, PLEKHJ1, PLEKHM2, PMPCB, PMVK, PNISR, PNN, PNP, PNRC1, POC1B-GALNT4, POLR2A, POLR2B, POLR3GL, POM121C, POU2F2, PPA1, PPIA, PPIB, PPIG, PPM1G, PPM1K, PPP1CA, PPP1CB, PPP1R12A, PPP1R12C, PPP1R15A, PPP1R18, PPP1R7, PPP2R3C, PPP2R5A, PPP2R5C, PPP3CA, PPP3CB, PPP4R2, PPP4R3A, PPP4R3B, PPTC7, PPWD1, PRDM2, PRDX1, PRDX5, PREX1, PRF1, PRKACB, PRKAR1A, PRKAR2A, PRKCB, PRKCH, PRKCQ, PRKDC, PRMT2, PRNP, PRP4K, PRPF19, PRPF3, PRPF31, PRPF38B, PRPF40A, PRPF8, PRPS1, PRRC2B, PRRC2C, PSAP, PSD4, PSIP1, PSMA3, PSMA4, PSMA6, PSMA7, PSMB1, PSMB3, PSMB4, PSMB7, PSMB8, PSMB9, PSMC3, PSMC5, PSMD11, PSMD13, PSMD2, PSMD4, PSMD7, PSME1, PSMF1, PSTPIP1, PTBP3, PTCD3, PTEN, PTGER2, PTGER4, PTGES3, PTK2B, PTMA, PTP4A1, PTP4A2, PTPN1, PTPN6, PTPRC, PTPRCAP, PUF60, PUM1, PUM2, PWP1, PYURF, QKI, RAB11FIP1, RAB22A, RAB27A, RAB5C, RAB7A, RAB8B, RABGAP1L, RAC2, RACK1, RAD21, RALGAPB, RALY, RAN, RANBP1, RANBP2, RANGAP1, RAP1A, RAPGEF1, RASA2, RASA3, RASAL3, RASGRF2, RASGRP1, RASGRP2, RASSF2, RASSF3, RASSF5, RBBP6, RBL2, RBM14, RBM17, RBM23, RBM25, RBM27, RBM3, RBM33, RBM39, RBM5, RBM6, RBMS1, RBMX, RBPJ, RCAN3, RCHY1, RCSD1, RECQL, REEP5, REL, RER1, RESF1, REST, RFC1, RFLNB, RGS10, RGS14, RGS19, RGS2, RHOA, RHOF, RIPK1, RIPOR2, RLF, RNF11, RNF113A, RNF114, RNF125, RNF213, RNF216, RNH1, RO60, ROCK1, RORA, RRBP1, RRP15, RRP1B, RRP36, RSBN1, RSF1, RSL1D1, RSL24D1, RSRC2, RSRP1, RTF1, RTF2, RTN4, RUFY1, RUNX3, S100A10, S100A4, S100A6, S100A8, S100A9, S100PBP, SAFB, SAFB2, SAMD3, SAMHD1, SAP18, SAP30L, SAR1A, SARAF, SASH3, SAT1, SATB1, SBF1, SBNO1, SCAF11, SCAMP2, SCML4, SCP2, SCYL2, SDHB, SEC11A, SEC11C, SEC22C, SEC23A, SEC31A, SEC31B, SEC61B, SEC61G, SEC62, SEL1L, SEL1L3, SELENOH, SELL, SELPLG, SEMA4D, SENP6, SENP7, SEPTIN6, SEPTIN7, SEPTIN9, SERBP1, SERF2, SERINC1, SERINC3, SERP1, SET, SETD2, SETD3, SETD5, SETX, SF1, SF3A1, SF3A3, SF3B1, SF3B2, SF3B3, SFPQ, SH2D1A, SH3BGRL3, SH3GLB1, SH3KBP1, SHFL, SHOC2, SIN3A, SIRT1, SKAP1, SKP1, SLA, SLAIN2, SLAMF1, SLAMF6, SLC16A3, SLC25A28, SLC25A3, SLC25A5, SLC25A6, SLC2A1, SLC2A3, SLC35E1, SLC38A1, SLC38A10, SLC38A2, SLC3A2, SLC44A2, SLC4A10, SLC4A7, SLC7A6, SLFN5, SLK, SLMAP, SLTM, SMAD3, SMAP2, SMARCA2, SMARCA4, SMARCA5, SMARCC1, SMC1A, SMC2, SMC3, SMC5, SMCHD1, SMDT1, SMG1, SNRK, SNRNP200, SNRNP70, SNRPB2, SNRPD2, SNRPD3, SNRPN, SNTB2, SNU13, SNW1, SNX5, SNX9, SOCS3, SOD1, SOD2, SON, SORL1, SOS1, SP100, SP140, SP140L, SPAG9, SPATA13, SPCS3, SPEN, SPN, SPOCK2, SPOP, SPTAN1, SPTBN1, SPTY2D1, SQOR, SQSTM1, SRGN, SRP14, SRP72, SRPRA, SRPRB, SRRD, SRRM1, SRRM2, SRRT, SRSF11, SRSF2, SRSF3, SRSF4, SRSF5, SRSF6, SRSF7, SRSF9, SSB, SSBP1, SSBP3, SSR1, SSR2, SSR3, SSRP1, SSU72, ST13, ST3GAL1, ST3GAL5, ST6GAL1, STAG2, STARD7, STAT1, STAT3, STAT4, STAT5B, STIM1, STK10, STK17A, STK17B, STK24, STK38, STK4, STT3B, STUB1, STX10, STX16, SUCLG2, SUGP2, SUN2, SUPT16H, SUPT6H, SURF1, SURF4, SUSD6, SUZ12, SVIP, SYF2, SYNCRIP, SYNE1, SYNE2, SYNRG, SYTL3, TAB2, TACC1, TAF15, TAF1D, TAF7, TAGAP, TAGLN2, TAOK1, TAOK3, TAP1, TAPBP, TARDBP, TAX1BP1, TBC1D10C, TBC1D20, TBC1D5, TC2N, TCERG1, TCF20, TCF7, TCOF1, TCP1, TENT2, TEP1, TERF2IP, TES, TFAM, TFRC, TGFBR3, TGOLN2, TGS1, THOC2, THRAP3, THUMPD1, TIA1, TIAL1, TKT, TLE4, TLE5, TLN1, TM9SF2, TM9SF3, TMBIM6, TMC6, TMC8, TMED10, TMED3, TMED4, TMED9, TMEM123, TMEM147, TMEM245, TMEM248, TMEM259, TMF1, TMOD3, TMPO, TMSB10, TMSB4X, TMX3, TMX4, TNFAIP3, TNFAIP8, TNFRSF10A, TNFRSF14, TNFRSF1B, TNIK, TNIP1, TNRC6B, TNRC6C, TOB1, TOB2, TOMM20, TOMM7, TOP1, TOP2B, TOR1AIP1, TOR1AIP2, TPM3, TPM4, TPP2, TPR, TPRG1L, TPST2, TPT1, TRA2A, TRA2B, TRADD, TRAF3IP3, TRAM1, TRAPPC8, TRAT1, TRIM22, TRIM38, TRIM44, TRIM56, TRIP11, TRIP12, TRIR, TRNAU1AP, TSC22D3, TSPAN14, TSPYL2, TSR1, TTC1, TTC3, TTC39C, TUBA1A, TUBA1B, TUBA4A, TUBB4B, TUBGCP2, TUFM, TUT4, TUT7, TXK, TXLNG, TXNIP, U2AF1, U2SURP, UBA2, UBA5, UBA52, UBAC2, UBALD2, UBAP2L, UBASH3B, UBB, UBC, UBE2B, UBE2D2, UBE2D3, UBE2G2, UBE2I, UBE2J2, UBE2K, UBE2L3, UBE2V2, UBE3A, UBL4A, UBL5, UBN1, UBQLN1, UBR5, UBTF, UBXN1, UBXN4, UBXN7, UFC1, UFL1, UGGT1, UGP2, UHMK1, UNC13D, UPF2, UPP1, UQCRB, UQCRC2, UQCRFS1, UQCRH, UQCRQ, URI1, USF2, USO1, USP1, USP10, USP15, USP16, USP3, USP34, USP36, USP47, USP48, USP7, USP8, USP9X, UTP3, UTRN, UVRAG, UXS1, UXT, VAMP2, VAMP8, VAPA, VASP, VCL, VCP, VCPIP1, VDAC1, VDAC3, VEZF1, VGLL4, VHL, VIM, VMP1, VPS13A, VPS13C, VPS26A, VPS36, VPS4A, VPS4B, VSIR, WAC, WAPL, WASF2, WBP11, WBP1L, WDR1, WDR26, WDR43, WDR82, WHAMM, WIPF1, WNK1, WRNIP1, WTAP, WWC3, WWP1, XAF1, XBP1, XPO1, XPO6, XRCC5, XRCC6, XRN1, XRN2, YARS1, YBX1, YME1L1, YPEL5, YTHDC1, YTHDC2, YTHDF2, YWHAB, YWHAE, YWHAG, YWHAQ, YWHAZ, YY1, ZAP70, ZBTB1, ZBTB11, ZBTB38, ZBTB4, ZBTB44, ZC3H11A, ZC3H13, ZC3H15, ZC3H18, ZC3HAV1, ZCCHC7, ZDHHC18, ZDHHC5, ZEB1, ZFAND5, ZFAND6, ZFP36, ZFP36L1, ZFP36L2, ZFP90, ZFR, ZKSCAN1, ZMYM2, ZNF106, ZNF121, ZNF146, ZNF148, ZNF160, ZNF207, ZNF217, ZNF24, ZNF292, ZNF317, ZNF394, ZNF609, ZNF638, ZNF655, ZNF800, ZNF831, ZNF91, ZNHIT6, ZRANB2, ZYX, ZZEF1

Column: ppat.1009804.s013.xlsx-Sheet1-marker
Caption: buffer and stored at 4°C until sample acquisition. All staining antibodies are listed in **S2 Table**  Antibodies for intracellular cytokine staining.(XLSX)  Click here for additional data file
Genes (16): B3GAT1, CCR7, CD19, CD27, CD38, CD4, CD69, CD8A, IL10, IL17A, IL2, IL4, KLRG1, LAMP1, TFRC, TNF
